Paper: PMC8462697
Gene lists read by software from the paper's tables and supplementary files (Rummagene). Names were converted to human gene symbols, whatever the organism studied; row order is not kept.

Column: pgen.1009736.s005.xlsx-Supplemental_Table_S1-Unnamed_1
Caption: study [56] to link about 680 of these loci to 211 obesity gene candidates (**S1 Table**)  Tabulated summary of the results of the GWAS meta-analysis and RNAi screen.List of the 340 human genes associated with obesity traits extracted from 3 previous publications: 1) Mete Civelek, et. al, Am J Hum Genet., 2017 [56]; 2) Masato Akiyama, et.al, Nature Genetics, 2017 [57]; and 3) Audrey Chu, et.al, Nature Genetics, 2017 [58]. 207 of these human genes had C. elegans orthologs. Since there is often more than one C. elegans ortholog per human gene, 386 C. elegans orthologs were actually identified to correspond to the 207 human genes. However, only 293 C. elegans genes were screened because there weren’t available RNAi clones for 96 of the C, elegans orthologs. 14 obese, 2 generic lean, and 3 DIO-suppressor genes were identified and validated.(XLSX)  Click here for additional data file
Genes (317): NID2, FCER1A, CALCRL, CCK, CADM2, PLCD4, DHX33, ZNF142, PEX6, ARL3, CSNK2B, CWC22, DNAJC27, HOXB3, ATRAID, PGPEP1, JUND, RGS7BP, CTDSP1, MAP3K12, RFX7, HMGA1, RGS17, MRGPRF, WARS2, HLA-DRA, ADCY9, YPEL3, EYS, TAP2, PUM2, ALAS1, ITGAM, GPC6, CCDC92, STC1, ABHD16A, FAIM2, CACNB2, COPZ2, TCF7L2, MC4R, GPR101, CLIP1, SLC39A8, GSTM3, HNRNPLL, IFT38, BBS4, HERC4, LMO1, SLC39A13, BLTP3A, EYA2, PEPD, ZNF169, CEP120, PRRX1, SINHCAF, TBX15, SNX17, TCF12, SDAD1, NUPR1, CPEB4, GRAMD2B, LSM14A, HUWE1, PSME4, GPR26, TNRC6B, ZNRF3, HOXA6, MRPL54, BRINP3, CDK2AP1, BAG6, METTL18, FYCO1, CBX3, GCLC, ALDH2, RSPO3, CPNE1, CLIC1, IL13RA1, NT5C2, PSMD5, MXD3, CDKAL1, VGLL4, LLGL1, TFAP2B, HOXB4, MDH1, GSDMB, PEMT, RRP12, IQCN, POLR1D, KCNQ1, BPTF, AFG2A, DUSP9, CEP70, PNPO, DMD, RREB1, VEGFB, ERAP1, NT5DC2, SNX10, SYT4, VPS13C, PRDM6, PSMB9, GRB14, GNL3, PAX2, LYPLAL1, PLA2R1, ADCY3, UBE2E2, ATXN1, TRMO, ALKAL2, GON4L, GIPR, ZNF423, PDZK1IP1, TRIM8, PSMC3, SCUBE2, HLA-B, JADE2, HIRIP3, NLRP1, GPRC5B, STIMATE, BUB3, VEGFA, SRR, VPS53, EHBP1, EDEM2, STK33, CAST, COBLL1, AMIGO1, INO80E, CNOT9, SRD5A3, CYP19A1, NTRK2, AUTS2, ADAMTS9, CRLS1, C1QTNF4, FAM47E, LRP1B, AIF1, GALNT10, GP2, NEK4, ATP5MK, DMRTA1, LY86, NUTM2F, ENSA, CCNQ, ITIH4, PMAIP1, NRXN1, TAF4, MTIF3, NCOA1, IGF2BP2, LY75, BDNF, PPM1M, TIPARP, USP37, NUP88, SCN2A, FNBP4, KLHL31, SCRN2, GNPDA2, RBMS1, ZP3, HLA-DMA, EBF1, UQCC1, AK5, UQCC5, TAGLN, SDC1, SCARB2, ZNF608, HHEX, VIRMA, ACP2, GLIPR2, GABRG1, ZNF664, SH2B1, GPANK1, POC5, FTO, PCSK1, KMT2E, SLC38A11, MEGF9, RASL11A, CYP27A1, TBX6, CBLN4, TMEM245, TFEC, KNOP1, GPR139, ZFHX3, HNF4G, ECHDC1, SSPN, MTCH2, RFLNB, CLSTN2, ZDHHC24, HSD17B10, NFATC2IP, TNFAIP8, BORCS7, UGGT2, TUFM, NISCH, HOXB5, ASCC2, PSORS1C1, MYO9A, MAP2K5, RABEP1, CASD1, SLC11A1, EXOC6, HERPUD1, SEC16B, GAPVD1, CMPK1, HSD17B12, IL27, CETP, CAMK1D, TMC4, PCK1, FRAT2, HOXA5, NIPSNAP1, HMGCR, WDPCP, CDC123, PBX2, LILRB5, SHISAL2B, NLRC3, GRM4, MAPKAP1, PACS1, KAT8, DNAJB4, ATXN2L, HOXC8, ALKBH1, TMEM219, RFT1, TSEN34, STK39, HOXC4, NOTCH4, HOXB2, PRRC2A, TRIM66, FGFR2, FOXO3, RPL27A, EIF6, RPAIN, BRMS1, NRBP1, HLA-DOB, ATF6B, EPB41L1, MTCL3, HLA-DRB5, NEO1, TRIB2, PRKD3, HSPA1B, SLC28A3, TRMT112, TMC5, CYB561D1, UNC79, FGR, FMO1, PROCR, EYA1, QPCT, TMEM18, ZNF133, HIF1AN, TMEM165, LIN7C, GIPC2, NAAA, VAMP4, SSR3

Column: pgen.1009736.s010.xlsx-Fig_3A-Unnamed_0
Caption: This source data file includes all raw data and analysis presented in Figs 1E, 2B, 2C, 2F, 3A, 3B, 3C, 4B, 4C, 4E, 4F, 4G, 4H, 4J, 4K, 4L, 5B, 5C, 5D, 5E, 6B, 6C, 6D, 7D, 7E, S1E, S3A, S3B, S4A, S4B, S4C, S4D and S4E.(XLSX)  Click here for additional data file
Genes (61): SOX1, KAT7, LEF1, ADAMTS1, TCF7L2, TCF12, GNL3L, PUM2, CRB1, TCF7, ZFHX3, ZFHX2, SOX11, NT5DC3, DHX33, ADAMTS16, ACP2, ADAMTS15, PUM1, KAT8, ADAMTS12, ADAMTS5, MTCH1, HSD17B12, ADAMTS7, NT5DC4, FBN3, ADAMTS20, ADAMTS8, MTCH2, CRB2, NT5DC1, ZFHX4, TCF4, FBN1, NOTCH4, NT5C2, POLR1D, PSMC3, RRP12, GNL3, NOTCH3, EIF6, EYS, SOX3, NOTCH1, TCF3, FBN2, NOTCH2, KAT5, ADAMTS6, ADAMTS18, NT5DC2, SOX4, TCF7L1, ADAMTS9, ACP3, ADAMTS10, ADAMTS4, ACP4, HSDL1

Column: pgen.1009736.s010.xlsx-Fig_3B-Unnamed_0; pgen.1009736.s010.xlsx-Fig_3C-Unnamed_0
Genes (58): NOTCH2, MTCH1, HSD17B12, EIF6, PSMC3, POLR1D, SOX3, MTCH2, HSDL1, TCF7, SOX4, TCF3, GNL3, ADAMTS8, TCF12, SOX11, PUM2, NOTCH4, LEF1, ADAMTS6, NT5DC2, NOTCH3, FBN2, ADAMTS4, NT5C2, TCF7L2, TCF4, DHX33, SOX1, NT5DC1, KAT5, GNL3L, PUM1, ZFHX4, FBN3, TCF7L1, NT5DC4, ADAMTS12, CRB1, RRP12, ADAMTS10, ADAMTS9, ADAMTS5, KAT8, KAT7, ADAMTS18, NT5DC3, ADAMTS16, EYS, ZFHX3, CRB2, FBN1, ADAMTS15, ZFHX2, ADAMTS20, ADAMTS7, NOTCH1, ADAMTS1

Column: pgen.1009736.s010.xlsx-Fig_3B-Unnamed_11
Genes (21): NT5DC3, NOTCH2, ADAMTS9, SOX4, MTCH1, TCF12, ADAMTS5, TCF7L2, TCF3, NOTCH1, FBN2, PUM1, TCF7, FBN1, HSD17B12, HSDL1, ADAMTS18, PUM2, TCF4, LEF1, POLR1D
